Paper: PMC12128336 (part 4 of 7)
Source: Rummagene, which extracts columns of genes from supplementary tables. Genes are given as human symbols even where the study used another organism, and not in the table's order.

Column: 44342_2025_46_MOESM2_ESM.xlsx-Supp_Table2B-Unnamed_7
Genes (202): APC, ATP2B4, BBIP1, BRIX1, C1GALT1, CDC27, CENPC, CEP83, CFAP97, CHMP2B, CHUK, COPE, COQ10B, CREB1, CWC15, CXXC1, DCLRE1A, DCUN1D1, DDI2, DDX18, DES, DHX29, DNAL1, DUSP11, ENY2, EPG5, EXOC6B, FAM135A, FBXO5, FCHO2, FEZ2, FGFR1, FLRT2, FOXN2, FYTTD1, GCLM, GEMIN6, GIMAP4, GNL3, GOPC, GORAB, GPD2, GRSF1, HEG1, HNF4G, ICE2, IFT74, INTS13, IPO7, IPO8, ITSN2, KEAP1, KIF15, KPNA3, KRAS, LARP7, LDOC1, LPP, LRRC25, LSM3, LSM7, LTV1, LY96, LZTFL1, MAF, MAP2K2, MAP4K3, MIGA1, MINDY2, MKLN1, MLST8, MMADHC, MOSMO, MRGPRF, MRPS10, MRPS28, MTDH, MTR, MTRR, NAA50, NAB1, NAP1L3, NAPEPLD, NBPF15, NDUFA5, NEDD1, NEK4, NFU1, NID1, NIFK, NIPBL, NMI, NOP58, NRP2, NT5C3A, NUDCD2, NUFIP2, OGA, OLFML1, OPA1, OSBPL11, PAFAH1B2, PAK2, PARVG, PCGF6, PDCD1LG2, PDIK1L, PEX13, PFDN4, PHTF1, PICALM, PIEZO2, PLCL1, POLR2G, POLR3K, PPIAL4C, PPWD1, PRICKLE1, PRKCB, PRPF38B, PSMC6, PTPN11, PURB, QTRT1, RAB3GAP2, RAB8B, RAMP2, REL, REV3L, RLF, RNASE10, RNF20, ROBO4, RPGR, RPL36A, RPL39, RTKN2, SAMD12, SAMD9, SARNP, SASH1, SASS6, SCAI, SDC2, SDCBP, SDHA, SF3B5, SKA2, SLC30A6, SLC4A7, SMAD1, SMAD5, SMURF2, SOCS4, SPSB3, SRSF3, STRN3, SUB1, SUCO, TAF1B, TAF2, TANK, TAPT1, TBC1D8B, TCAIM, TENM4, TEX10, THAP6, THOC1, THUMPD2, TM4SF18, TMED2, TMED7, TMED8, TMEM167B, TOLLIP, TRAK2, TRO, UBE2H, UBL3, UBTD2, UBXN6, UQCRC1, UTP15, UTP23, VPS54, VSTM4, YES1, ZC3H6, ZDHHC21, ZFAND1, ZMYM1, ZMYM4, ZNF106, ZNF20, ZNF451, ZNF510, ZNF644, ZNF678, ZNF776, ZNF92, ZSCAN21

Column: 44342_2025_46_MOESM2_ESM.xlsx-Supp_Table2B-Unnamed_8
Genes (137): ABRAXAS2, BLOC1S5, C14orf132, CCDC59, CERT1, CNOT4, CYB5R4, EFCAB7, ERGIC2, ESF1, EXOC6, FASTKD1, FGD4, FLRT2, FNIP2, GGT5, GLMN, HMGXB4, ITGA4, ITPR1, KCNMB1, KGD4, KPNA1, KRABD5, KRCC1, LGALS1, LRRCC1, MAD2L1, MARCHF7, MED16, MEF2C, MFN1, MFSD1, MOB4, MSL1, MTMR6, MTREX, MYLK, MYO5A, NBPF15, NDUFA5, NDUFAF4, NEXN, NKAPD1, NPIPB3, NUP153, NUP54, OMA1, OSBPL8, OXR1, PAIP1, PARP11, PCMTD1, PCOLCE, PEG3, PIBF1, PIGB, PIK3C2A, PIKFYVE, PLK4, POLH, PPIAL4G, PPIG, PPP1R15B, PPP2R3C, PRAM1, PRPF40A, PRRC1, PTBP2, PTBP3, PTPN12, PUM2, PUS7, QTRT1, RAB11FIP2, RAB43, RB1CC1, RBM27, RC3H1, RGS18, RHOJ, RIMOC1, RNF150, RNPEPL1, RPF2, RPL21, RPS6KB1, SASH3, SCAI, SCOC, SCP2, SDF2L1, SEC13, SERPING1, SKA2, SLK, SMC6, SNRNP27, SNX16, SNX2, SOS1, STAM2, STK11, STUB1, TAF5, THAP6, TIMM13, TLK1, TMOD3, TMX3, TOMM70, TRAPPC8, U2SURP, UBE2B, UBE3A, UBLCP1, USO1, USP1, VEZT, VPS13A, WDR33, XRCC4, XRN1, YIPF2, ZBTB41, ZDHHC24, ZFYVE16, ZNF18, ZNF189, ZNF268, ZNF283, ZNF286A, ZNF484, ZNF653, ZNF770, ZRANB1, ZYG11B

Column: 44342_2025_46_MOESM2_ESM.xlsx-Supp_Table2B-Unnamed_9; 44342_2025_46_MOESM2_ESM.xlsx-Supp_Table3B-Unnamed_10
Genes (85): ADGRA2, ADGRL2, CAMSAP2, CEP20, CYCS, EFCAB7, ELOB, FCHO2, FGFR1OP2, G2E3, HERC4, HNRNPK, INVS, JAM3, KIF3A, LAMA4, LMOD1, LRRCC1, MASTL, MOB1A, MPHOSPH10, MRPL19, MRPL47, NDUFB5, NEMF, NR3C1, OSTM1, PCF11, PDCD10, PDGFRB, PHC3, PIGW, PKD2, PLPP7, PPP1CB, PPP4R3B, PRDM2, PUS7L, RAB10, RAD17, RAD51C, RASA2, RPF2, RRN3, RUFY3, SACM1L, SCAF11, SCAP, SCARB2, SCRN3, SETDB2, SLC5A10, SMC2, SMC3, SMURF2, SP3, SPARCL1, SPDYE2, SREK1, ST3GAL6, STX12, SYF2, TATDN1, TBC1D3H, TBK1, TIMM13, TLK1, TMEM87A, TRAM1, TRIM13, TRIM37, TSN, TSSC4, TXNDC9, UBE3A, UBTD2, UFL1, USP45, VPS54, YTHDC2, ZC3H6, ZFP1, ZNF326, ZNF653, ZNF664

Column: 44342_2025_46_MOESM2_ESM.xlsx-Supp_Table2B-Unnamed_10; 44342_2025_46_MOESM2_ESM.xlsx-Supp_Table3B-Unnamed_11
Genes (60): CRIPT, ESCO1, FASTKD3, IKBIP, LNPEP, LNPK, LPP, MAN1A2, MIER1, MRPS24, MTMR2, NDUFS7, NFE2L2, NMD3, NRP1, NUF2, OTUD4, PIGW, PIK3CB, PLXNA4, RABL3, RASA2, RBM12, RCN3, REEP3, RNF169, RPL18A, SCAMP1, SEC23IP, SENP7, SGCE, SLC4A1AP, SNX4, SP3, SPIN2A, SRSF3, SYPL1, SYT11, TMF1, TOP2B, TRIM33, TRIP11, TRIP12, TRUB1, TTC33, TUBA1A, UBE2D1, UBE2W, UBN2, UGGT2, USP34, UTP18, VASH1, WDR24, YIF1B, ZKSCAN8, ZNF624, ZNF700, ZYG11B, ZZZ3

Column: 44342_2025_46_MOESM2_ESM.xlsx-Supp_Table2B-Unnamed_11; 44342_2025_46_MOESM2_ESM.xlsx-Supp_Table3B-Unnamed_12
Genes (37): CSTF3, MAP4K5, MARCHF8, MBNL1, MFSD8, NEDD1, PHF3, PIGW, PJA2, PMS1, POLR2I, PRKCI, RASSF2, RPE, RRM2B, SACM1L, SASS6, SCARF2, SCYL2, SHOC2, SIRT1, SLC38A9, STON1, TMEM106B, TMEM167B, TRMT10C, TUG1, TXNDC9, UBC, USP34, USP46, WDR24, ZNF138, ZNF518A, ZNF654, ZNF90, ZNF91

Column: 44342_2025_46_MOESM2_ESM.xlsx-Supp_Table2B-Unnamed_12; 44342_2025_46_MOESM2_ESM.xlsx-Supp_Table3B-Unnamed_13
Genes (23): AP5M1, DUSP11, NHLRC2, OSGIN2, PSME4, RBBP6, RFC1, SEC22A, SLMAP, SUZ12, THUMPD1, TMCC1, TMEM106B, TMTC3, TNPO1, UBE2V2, USP12, UTP6, ZCRB1, ZDHHC21, ZDHHC24, ZNF638, ZUP1

Column: 44342_2025_46_MOESM2_ESM.xlsx-Supp_Table2B-Unnamed_13; 44342_2025_46_MOESM2_ESM.xlsx-Supp_Table3B-Unnamed_14
Genes (15): DYNC2LI1, NOC3L, OSBPL8, SCLT1, SMC4, TSN, TUBA4B, TWF1, UBTD2, UBXN4, UTP18, ZFP91, ZNF146, ZNF438, ZNF782

Column: 44342_2025_46_MOESM2_ESM.xlsx-Supp_Table2B-Unnamed_14; 44342_2025_46_MOESM2_ESM.xlsx-Supp_Table3B-Unnamed_15
Genes (10): MINDY3, PAPOLG, PHTF2, SNX16, TBL1XR1, UBE3A, ZFP91, ZNF33A, ZNF554, ZNF721

Column: 44342_2025_46_MOESM2_ESM.xlsx-Supp_Table2B-Unnamed_15; 44342_2025_46_MOESM2_ESM.xlsx-Supp_Table3B-Unnamed_16
Genes (7): FRG1, PPP2R5E, RUFY2, SPOPL, VPS13A, ZBTB11, ZNF619

Column: 44342_2025_46_MOESM2_ESM.xlsx-Supp_Table2B-Unnamed_16; 44342_2025_46_MOESM2_ESM.xlsx-Supp_Table3B-Unnamed_17
Genes (6): GOLT1B, SAMD8, SNX16, TMEM167B, WDR75, ZHX1

Column: 44342_2025_46_MOESM2_ESM.xlsx-Supp_Table3A-Gene_expression_network_analysis_identified_CDK1_and_KIF11_as_possible_key_molecules_in_the_development_of_colorectal_cancer_from_normal_tissue
Genes (596): ABCE1, ABI2, ABT1, ACADS, ACAP1, ACTA2, ACTN1, AKT3, AMOTL1, ANAPC11, ANK2, ANKRD52, ANKS4B, ANXA6, AOC3, AP1M2, AP1S2, APBB1, APPL2, ARF5, ARHGAP25, ARHGAP27, ARHGAP30, ARHGEF16, ARHGEF25, ARHGEF26, ARMC1, ARMCX1, ASF1B, ASH1L, ASIC1, ASNSD1, ATCAY, ATG5, ATP13A1, ATP2B4, ATP5IF1, ATP5MC3, ATP5MJ, ATP5PB, ATP5PF, ATRX, B3GALNT1, BAG2, BAG6, BAHD1, BANF1, BBS10, BLOC1S6, BMERB1, BOD1, BOD1L1, BPTF, BRK1, BTF3L4, C11orf58, C18orf32, C1orf216, C22orf39, C3orf18, CACNA1H, CADM4, CALD1, CAMSAP3, CAP2, CAPZA2, CARD11, CAVIN1, CBLC, CBY1, CCDC69, CCNA2, CCNB1, CCNB2, CD19, CD22, CD53, CD81, CDCA5, CDH1, CDHR5, CDK1, CDK4, CDKN2B, CEP170, CETN2, CFL2, CGN, CHCHD1, CHD8, CHST10, CIAO2B, CLASP1, CLEC16A, CLIP3, CLIP4, CNIH1, CNRIP1, COA6, COL21A1, COL4A1, COL4A2, COL6A1, COMMD10, COMMD3, COPS3, COPZ2, COX4I1, COX6B1, COX7A2, COX7B, COX7C, COX8A, CPED1, CPTP, CRBN, CSPG4, CSRP1, CTDP1, CTIF, CTNNA2, CUEDC1, CWC15, DACT3, DCBLD2, DCHS1, DCLK1, DCN, DDR2, DDX3Y, DENND5A, DHRS11, DIP2C, DIXDC1, DMD, DMPK, DNAJC24, DNAJC8, DNER, DOCK3, DOLPP1, DPT, DPY30, DPYSL3, DSTN, DTX3, DZIP1, EAPP, EBF4, EBNA1BP2, EEF1A1, EEF1B2, EFEMP2, EFS, EHBP1, EHD2, EID1, EIF1AY, EML1, EPM2A, EPN1, ERGIC2, ERH, ESRRA, EVC, F11R, FAM204A, FBXL7, FBXO17, FERMT2, FEZ1, FGFR1, FHL3, FKBP10, FKBP7, FLNA, FOXM1, FSTL1, FUNDC2, FXYD6, FYCO1, FZD5, GABARAPL2, GAK, GAP43, GBF1, GCN1, GET3, GINS2, GLI2, GLI3, GNAO1, GOLGA7, GOLGB1, GPM6B, GPSM3, GRB10, GRIK3, GRIK5, GTF3C1, GUCY1A1, HECTD2, HECTD4, HERC1, HERC2, HSBP1, HUWE1, ICA1L, IKZF1, INA, INAVA, INF2, INPP5D, IRAG1, ITGA7, ITGAL, ITPR1, JAM3, JAZF1, JCAD, JPH2, JPT1, JUP, KANK2, KATNAL1, KBTBD3, KCNMA1, KDF1, KGD4, KIAA1671, KIF11, KIF13B, KIF1A, KIF5A, KIFC1, KIZ, KLHL23, KMT2A, KMT2C, LAIR1, LAMA4, LAMA5, LAMB2, LAMC1, LAMTOR1, LAMTOR5, LARP6, LASP1, LCK, LCP1, LENG8, LGALS3, LHFPL6, LIMA1, LIMD2, LIMS2, LIX1, LLGL2, LMAN2, LMO3, LMOD1, LRCH2, LSM2, LTAP1, LTBP3, LYPLA1, LZTS2, MACF1, MAD2L1, MAP3K20, MAP3K3, MAP4, MAP4K1, MARK2, MARVELD3, MAST2, MBNL2, MCAM, MCM3AP, MCM7, MED12, MEIS2, MINK1, MLX, MOCS2, MORF4L1, MPDU1, MPDZ, MPP2, MRPL1, MRPL13, MRPL22, MRPL32, MRPL40, MRPL52, MRPS12, MS4A1, MSRB3, MTR, MTSS2, MTURN, MVP, MYH11, MYH14, MYL12B, MYL9, MYO18A, MYO7B, MYOCD, NACAD, NAP1L3, NBEA, NCAPH, NCOR1, NCS1, NDC80, NDUFA1, NDUFA2, NDUFA6, NDUFA7, NDUFA9, NDUFB6, NDUFS3, NECAB1, NEK7, NEXN, NFATC4, NGEF, NHERF1, NHP2, NHSL3, NIBAN1, NIPBL, NKAPD1, NLGN2, NMD3, NME1, NOC2L, NPR2, NPTXR, NR2F6, NRP2, NRXN1, NSG2, NUDCD2, NXN, OSTC, PALLD, PBX3, PCNP, PCNX3, PCSK7, PDCD10, PDCD11, PDCD2, PDE2A, PDLIM3, PDLIM7, PDZD4, PDZRN3, PDZRN4, PEG3, PELI3, PEX2, PFDN5, PGM5, PHF5A, PHLDB2, PHOX2B, PHRF1, PILRB, PIP4K2B, PIP4P2, PIP5K1C, PIRT, PITPNM1, PKD2, PLEKHJ1, PLP1, PODN, POGZ, POLE3, POLR2K, POPDC1, POPDC2, POU6F1, PPFIBP1, PPIL1, PPP1CA, PPP1R12A, PPP1R12B, PPP1R16A, PPP3CB, PRICKLE2, PRKCD, PRKCZ, PRNP, PRPF8, PRR14L, PRRC2C, PRRG2, PSD, PSMA1, PSMA2, PSMA5, PTBP2, PTGS1, PTPRCAP, PTPRF, PTPRM, PTPRN, PYGM, QKI, RAB11FIP1, RAB11FIP2, RAB23, RAB34, RAI2, RAN, RAP1A, RASAL3, RASSF8, RBFOX2, RBM47, RBPMS, RBPMS2, RBX1, RERG, REV3L, RHOJ, RIMKLB, RLIG1, RND2, RNF150, RNF181, ROR2, RPL15, RPL18, RPL19, RPL32, RPL35, RPLP0, RPRD1A, RPS11, RPS13, RPS21, RPS3A, RPS6, RPS6KA1, RRBP1, RREB1, RSL24D1, RTL5, RTN1, RUSC2, RYK, SALL2, SARNP, SASH3, SCAF1, SCN7A, SCRN1, SDC2, SELENOF, SELENOM, SELENOT, SEMA3A, SEMA4C, SEPTIN1, SEPTIN7, SETBP1, SF3B5, SGCE, SGK2, SH2D7, SH3BGRL, SIPA1L3, SKP1, SLC16A2, SLC24A3, SLC41A1, SLIT3, SMARCA1, SMARCA4, SNAP25, SNAPIN, SNRPB2, SNRPD2, SNRPE, SOBP, SON, SORBS1, SORBS2, SORCS1, SOX10, SOX15, SPART, SPEG, SPINT1, SRP14, SRP9, SRPX, SSR2, ST14, STAT5B, STK16, STX2, SUB1, SULF1, SVIL, SYDE1, SYNGR1, SYT1, SYT11, TACC1, TAF9, TAOK2, TCEA2, TCEAL1, TCEAL4, TCF7L1, TGFB1I1, TGFBR3, THOC7, TIMM8B, TIMP2, TJP3, TMC8, TMEM126A, TMEM126B, TMEM130, TMEM131, TMEM14B, TMEM200B, TMEM218, TMEM219, TMEM236, TMEM267, TMEM35A, TMEM47, TMOD2, TNFSF12, TNK1, TNS1, TOMM22, TOMM5, TOMM6, TPR, TRAPPC13, TRIM23, TRPS1, TRRAP, TSHZ3, TSPAN18, TSPAN2, TSPYL4, TSPYL5, TTC28, TTC7B, TUBG2, TUSC2, UBA3, UBE2Q2, UBR4, ULK2, UQCC3, UQCR10, USH1C, USP9Y, UTP11, VBP1, VILL, VPS25, VSTM4, WDR35, WNK1, WWP2, WWTR1, YLPM1, ZBTB4, ZBTB47, ZCCHC24, ZDHHC17, ZEB1, ZFAND1, ZFHX4, ZMYND11, ZNF25, ZNF32, ZNF511, ZNF532, ZNF614, ZNF853, ZNHIT1, ZNRF2, ZRANB1

Column: 44342_2025_46_MOESM2_ESM.xlsx-Supp_Table3A-Unnamed_4
Genes (409): ABHD17C, ABI2, ABT1, ACAP1, ACOX1, ACSF2, ADAMTSL3, ADCK5, AFF1, AKAP12, AKT3, ALG5, AMOTL1, ANAPC11, ANAPC16, ANK2, ANKRD35, ANKS4B, ANXA6, AOC3, AP1S2, APBB1, APBB1IP, APPL2, ARHGAP25, ARHGAP30, ARHGDIB, ARHGEF16, ARHGEF17, ARHGEF25, ARID1A, ARL1, ARL14EP, ARMCX1, ARPC5, ASNSD1, ATCAY, ATG5, ATP13A1, ATP1A2, ATP2B4, ATP5F1C, ATP5MC1, ATP5MF, ATP5MJ, ATP5PB, ATP6V0B, ATRX, BAG2, BAG6, BANK1, BAZ1B, BAZ2A, BCAS2, BICDL2, BMERB1, BNC2, BOD1, BRK1, BRMS1L, BTF3L4, BUB1, BUB1B, C11orf58, C18orf32, C22orf39, CACNA2D1, CALD1, CALM2, CAMSAP3, CAPN5, CAPZA2, CAV2, CAVIN1, CBLC, CC2D1A, CC2D2A, CCDC69, CCDC9, CCNA2, CCNB1, CCNL2, CD81, CDCA5, CDK4, CDKN2B, CEP170B, CFL2, CHD8, CHMP5, CHST10, CLASP1, CLDN7, CLIC1, CLIP3, CLIP4, CNIH1, COA5, COL14A1, COL4A1, COL4A2, COL6A1, COL6A2, COMMD8, COPS3, COPZ2, CORO1A, CORO7, COX14, COX4I1, COX6A1, COX7A2, COX7B, COX8A, COXFA4, CPED1, CRTAP, CRTC3, CYB561D2, CYC1, DCBLD2, DCHS1, DDX3Y, DENND5A, DERL3, DIP2C, DIXDC1, DMD, DNAAF9, DNER, DOCK2, DOLPP1, DPY30, DPYSL3, DRG1, DSTN, DZIP1, EBNA1BP2, EEF1A2, EFS, EID1, EIF3B, EIF3I, EMG1, EML1, ENY2, EP300, EP400, EPCAM, EPN1, ERGIC2, ERH, ESPN, ESRRA, EXTL2, FAM13C, FAM204A, FBRS, FBXL7, FBXO30, FCRLA, FERMT2, FEZ1, FGFR1, FHL3, FRMD4A, FSTL5, FXYD6, GAK, GAP43, GCN1, GLI3, GNA11, GNAO1, GOLGA7, GOLGB1, GPM6A, GPM6B, GRIK3, GTF3C1, GTSE1, GUCY1B1, HAX1, HCLS1, HDAC4, HELZ, HERC1, HNF4A, HSBP1, HTR3E, HTRA1, HUWE1, IFT22, INA, IRAG1, JAM3, JAZF1, JMY, JPH2, JUP, KANK2, KATNAL1, KDF1, KDM5D, KIF1A, KIF5A, KLHL23, KLHL5, KMT2A, LAMA4, LAMA5, LAMC1, LAPTM5, LARP1, LGALS3, LHFPL6, LILRB4, LMO3, LMOD1, LRCH2, LRRTM1, LSM2, MACROH2A1, MAP3K11, MAP4K1, MARK2, MARVELD3, MAST3, MCAM, MCM2, MCRIP1, MED11, MGAT4A, MIEN1, MINK1, MLX, MORN5, MPC2, MPDZ, MRGPRF, MRPL1, MRPL11, MRPL22, MRPL27, MRPL46, MRPL54, MRPL57, MRPL9, MS4A1, MSRB3, MTSS2, MVP, MYH11, MYH14, MYL9, MYO1D, MYT1L, NAA20, NCAPH, NCOR1, NDUFA11, NDUFA2, NDUFA6, NDUFA7, NDUFB7, NDUFB9, NDUFS3, NECAB1, NEDD8, NEFL, NFATC4, NHSL3, NIBAN1, NLGN2, NOP58, NPR2, NPTXR, NRAS, NRG2, NRXN1, NSG2, NXN, OGN, OMD, P3H3, PAIP2, PALLD, PARPBP, PBK, PBRM1, PCLAF, PCNP, PDLIM1, PDLIM7, PDZRN4, PEG3, PEX2, PGM5, PHC1, PIP4P2, PIRT, PKD2, PLEKHG6, PLP1, PLPP7, PODN, POLE3, POLR2K, POPDC1, PPARG, PPP1CA, PRC1, PRKCZ, PRNP, PRR14L, PRRC2B, PRRG2, PRSS8, PSMA1, PSMA2, PSMD8, PTPRF, PTTG1, RAB11FIP2, RAB11FIP4, RAD51, RAI2, RAN, RASAL3, RBM47, RBPMS, RER1, RERG, RHOQ, ROCK1, RPL15, RPL19, RPL29, RPL32, RPL35A, RPL5, RPRD1A, RPS10, RPS3, RPS3A, RPS6, RREB1, RSL24D1, RTL5, RWDD1, RYK, SELENOF, SELENOT, SEPTIN1, SF3B5, SH3BGRL, SIPA1L3, SMARCA1, SMARCA4, SMIM11, SMTN, SNRNP200, SNRPD1, SNRPD2, SNRPE, SNRPG, SNU13, SORBS1, SPARCL1, SPEN, SPINT1, STAT5B, STX2, STXBP2, SULT4A1, SVIL, TACC1, TAOK2, TBC1D10C, TCEAL4, TCF4, TIMM8B, TJP3, TLN1, TMEM126B, TMEM127, TNS1, TOMM6, TPM2, TRAPPC13, TRRAP, TRUB1, TSHZ3, TTC7B, TUBG2, TXNDC9, UQCC3, USF3, USH1C, UTY, VILL, VPS13D, WNK1, ZCCHC12, ZCCHC17, ZFAND1, ZNF25, ZNF532, ZZEF1

Column: 44342_2025_46_MOESM2_ESM.xlsx-Supp_Table3A-Unnamed_5
Genes (518): A4GALT, AARD, ABCA3, ABHD12, ABLIM3, ACAD10, ACADS, ACP1, ACSL5, ACTA2, ACTL6A, ADAP1, ADARB1, ADCY2, ADCY9, ADGRB3, ADH5, ADSL, AGRN, AHNAK, AK5, AKAP13, AKT3, ALKBH2, ALMS1, ALPK3, AMIGO2, AMN1, ANAPC5, ANGPT1, ANGPTL1, ANGPTL7, ANKRD17, ANKRD35, ANKRD50, ANO9, AP1M2, AP2S1, AP3B2, APBB1, ARFIP2, ARHGAP10, ARHGAP17, ARHGAP29, ARHGAP45, ARHGEF17, ARL1, ARL13B, ARMCX3, ARPC2, AS3MT, ASB2, ASIC1, ASL, ASNSD1, ATG16L2, ATG3, ATP1B1, ATP2B3, ATP2B4, ATP5F1E, ATP5IF1, ATP5MC3, ATP5MJ, ATP5PF, ATP6AP1, ATP6AP2, ATXN2, ATXN2L, AVIL, AZI2, BAALC, BACE1, BAIAP2L1, BANF1, BHMT2, BLK, BLOC1S1, BMERB1, BMI1, BMP1, BOD1, BPTF, BRD1, BRD3OS, BRK1, BRMS1, BSN, BTC, BTK, C11orf58, C19orf44, C1QTNF3, C1orf210, C1orf52, CACNA1H, CACNA2D1, CADM4, CAPN15, CARD11, CASP7, CAV1, CAVIN1, CBL, CBX3, CD22, CD2AP, CD37, CD3E, CDCA8, CDCP1, CDH17, CDIN1, CDK5RAP2, CDKN1C, CELF4, CENPA, CENPN, CES2, CFL2, CGRRF1, CHERP, CHIC1, CHP2, CHPF2, CHRNB4, CHST15, CLASP1, CLEC16A, CLIP2, CLIP3, CLPTM1, CMTM5, CNNM2, COA5, COA6, COBL, COL15A1, COLGALT2, COMMD10, COMMD3, COPE, COPRS, COPS5, COPS9, CORO1B, CORO6, CORO7, COX7A2, COX7B, CPED1, CPLX2, CRABP2, CRACDL, CRBN, CRTAP, CSDE1, CSGALNACT2, CTIF, CTNNA2, CTSA, CUTA, CYTH4, CZIB, DACT3, DCHS1, DCLK1, DCUN1D5, DDX3Y, DEPDC1, DIXDC1, DLGAP4, DLGAP5, DMAC2L, DNAAF9, DNAJC8, DOCK2, DPYSL3, DRP2, DTWD1, DTX3, DYNC1LI1, DYSF, EEF1A1, EEF1B2, EFEMP2, EHD2, EIF1AY, EIF3E, EIF4A1, ELAVL3, ELOC, ELOVL4, ELP6, EML1, ENO2, ENOPH1, ENTPD1, EOGT, EPHA10, EPHA7, EPS8L2, ESRRA, EVC, EXOC5, FABP1, FAM110B, FAM120C, FAM124A, FAM184A, FAM216A, FANCD2, FAXC, FBLN1, FBXL22, FBXO22, FCRL5, FERMT2, FEZ1, FGD3, FGF10, FGF2, FIBIN, FLAD1, FLNA, FN1, FOXF2, FUNDC2, FXYD6, FYCO1, FYTTD1, FZD3, GAP43, GATA3, GBF1, GDF11, GET3, GLI2, GLRB, GMIP, GNAO1, GOLGA7, GON7, GPR35, GTF2H5, HDHD3, HEATR5B, HECTD1, HECTD4, HEG1, HERC2, HIF3A, HSBP1, HSPA2, HSPB8, HVCN1, ICA1L, IFT38, IKZF3, INA, INSYN1, INTS10, IRAG1, IRAK1BP1, ITGA1, ITGAL, JAM3, JAZF1, JMY, JUP, KANK2, KCNH2, KCNMB1, KCTD7, KDM5D, KIAA1614, KIF23, KLHDC8B, KLHL22, KLHL7, KMT2C, LAMB2, LAMTOR4, LARP6, LASP1, LGALS1, LGR4, LMAN2, LMO3, LMOD1, LOXL4, LPXN, LRBA, LRRC66, LSM5, LTBP3, LURAP1, MAGOHB, MAP1A, MAP1B, MARK2, MAT2B, MCAM, MCM3AP, MED13L, MED14, MED15, MICU3, MINK1, MKKS, MMADHC, MOB4, MORF4L1, MPDZ, MPZ, MRPL13, MRPL22, MRPL24, MRPL32, MRPL44, MRPL45, MRPL46, MRPL50, MRPL51, MRPS12, MRPS23, MSRB3, MTCL1, MTFR1L, MTLN, MTNAP1, MYBBP1A, MYH14, MYL9, MYNN, MYO18A, MYO7B, NAPRT, NBEA, NCAM2, NCKAP5L, NCS1, NDUFA2, NDUFA7, NDUFB1, NDUFB6, NDUFS3, NECAB1, NEK2, NEXN, NIBAN1, NME1, NME2, NPR2, NRP2, NRSN1, NUP214, NXN, ODAD2, PALLD, PALM, PALM2AKAP2, PAM, PARVG, PAX5, PCDH1, PCNP, PCNX3, PDE2A, PDZD4, PDZRN3, PDZRN4, PEG3, PFDN5, PGM5, PHF5A, PHIP, PHOX2B, PHRF1, PIP4P2, PIP5K1C, PIRT, PLPPR2, PLXNA2, POGLUT2, POLA2, POLR2H, POMP, POP5, POPDC2, PPP1CA, PPP3CB, PRELP, PRICKLE2, PRKAB2, PRKD1, PRR12, PRR15, PRRC2C, PSD, PSMB1, PTBP2, PTPN6, PTPRCAP, PTPRF, PTPRM, RAB11FIP2, RAB34, RAD51AP1, RAI2, RANBP3, RANGAP1, RAPGEFL1, RASAL3, RBX1, RLBP1, RLIG1, RNF115, RPL35, RPL41, RPL7A, RPS13, RPS29, RPS3A, RPS6, RPS8, RTL8B, RTRAF, RUSC2, SCAMP2, SCRN1, SDC3, SDHAF3, SDSL, SELENOF, SEMA4C, SEPTIN1, SFR1, SGCE, SGO2, SH3BGRL, SLC16A2, SLC39A13, SMARCA1, SMARCD3, SNRPD2, SNX3, SORBS1, SORCS1, SOWAHB, SPART, SPEG, SPINT1, SRFBP1, SRPX, ST14, STAP2, STAT5B, STX2, STXBP2, SUB1, SYDE1, SYNM, SYNPO2, TACC1, TAGLN, TCF20, TEDC2, TEN1, TEX30, TGFB1I1, TIMM9, TIMP3, TK1, TLDC2, TMEM102, TMEM130, TMEM14B, TMEM230, TMTC2, TNFSF12, TNS1, TOMM5, TPX2, TRPC1, TRPS1, TRRAP, TSPAN18, TSPAN2, TSPYL4, TSPYL5, TTC28, TTC7B, UBE2D3, UBE2Q2, UBL5, UBR5, UCHL1, UQCR10, UQCR11, USH1C, UTP23, VBP1, VPS13D, WAS, WDR35, WFS1, WNK1, ZBTB4, ZBTB47, ZBTB7B, ZC3H13, ZCCHC24, ZEB1, ZFTA, ZNF532, ZNF569, ZNHIT1

Column: 44342_2025_46_MOESM2_ESM.xlsx-Supp_Table3A-Unnamed_6
Genes (555): AARD, ABCA3, ACIN1, ACSF3, ACTA2, ACTR6, ADAM33, ADAMTS8, ADAT3, ADCY5, ADGRA2, AGPAT3, AGTR1, ALG14, ANGPTL1, ANGPTL2, ANKRD52, ANKRD6, ANKS1B, ANTXR1, AOC3, AOPEP, AP1B1, AP1S2, ARF5, ARHGAP11A, ARHGAP27, ARHGAP39, ARHGAP6, ARHGAP9, ARHGEF4, ARL14EP, ARL3, ARL6, ARMCX2, ARNT2, ARPC3, AS3MT, ASAP1, ASB5, ASF1A, ATG3, ATOX1, ATP13A1, ATP1A3, ATP1B2, ATP2A2, ATP5F1E, ATP5MC3, ATP5ME, ATP5MG, ATP5PO, ATP6V0A1, ATP6V1G1, ATXN7L3, AUP1, AURKAIP1, B3GALNT1, B3GNT8, BABAM1, BAIAP2L2, BBS1, BCHE, BCL2L2, BEX3, BIRC2, BIRC5, BIRC6, BMERB1, BNIP3, BOD1L1, BRD1, BUD31, C14orf132, C18orf21, C19orf53, C1QTNF7, C1orf115, C1orf198, C1orf216, C2CD2, CAB39L, CABIN1, CACFD1, CACNA1B, CACNA1C, CACNA2D1, CAD, CADM1, CADM2, CALY, CAMLG, CAMSAP3, CAND2, CAP2, CARD10, CASP6, CASQ2, CCDC136, CCDC50, CCDC71, CCDC88A, CCDC90B, CCNC, CCSER2, CD248, CD34, CD72, CD79B, CDC45, CDCA8, CDH17, CDK13, CDKN3, CEBPA, CELF1, CEND1, CEP20, CEP68, CERCAM, CFAP300, CFAP68, CGN, CHAF1B, CHCHD1, CHD2, CHEK2, CHIC2, CHL1, CHRDL1, CHST10, CHST3, CIMAP3, CISD2, CITED4, CLASP2, CLEC16A, CLIC4, CMYA5, CNBP, CNNM4, CNOT1, CNRIP1, CNTLN, CNTNAP3, COA4, COA6, COL21A1, COL6A3, COL8A2, COLGALT2, COMMD2, COMMD3, COMMD5, COMMD6, COMMD9, COPZ1, COX20, COX6A1, COX7A1, CPEB1, CPED1, CPLANE1, CPTP, CRBN, CTDP1, CTNNA2, CTNND1, CXCL12, CXCR5, CYB561A3, CYSTM1, DAAM1, DBN1, DCTN3, DDR2, DDX50, DGKG, DHRS11, DHRS7B, DHX16, DIP2C, DIPK1C, DIXDC1, DKK2, DLGAP4, DMGDH, DMPK, DOCK5, DOK2, DPM3, DPP6, DSC2, DTD2, DTX3, DUSP3, DYNC1H1, DYNC2H1, DZIP1, EBAG9, EBF4, EFHD2, EHBP1, EHD2, EIF2B3, EIF3A, EIF3H, EIF3J, EIF5AL1, ELAVL3, ELAVL4, ELF4, ELMO3, ELOVL1, EMC7, EMILIN1, EMP3, ENAH, EPHA6, ERGIC2, ETFRF1, EVC, EXOSC2, EXOSC8, F11R, F8, FADS1, FAM131B, FAM204A, FANCI, FAT1, FBXL22, FBXO17, FBXO30, FCRL1, FEZ1, FGF7, FGFR3, FIGN, FILIP1, FLII, FLNB, FLRT1, FNDC5, FNDC9, FNTA, FRG1, FRMD6, FRY, FSTL1, FTO, FUNDC2, FURIN, FUT6, FYCO1, FZR1, GABBR1, GALNT18, GAS1, GDPD2, GEMIN6, GKAP1, GMEB2, GNA12, GNAI2, GNG5, GNPDA2, GON4L, GPATCH8, GPC6, GPRASP1, GRB10, GRP, GSTO1, GTF3C1, GYPC, HAND2, HBS1L, HELZ, HIP1, HIVEP1, HJURP, HLF, HMGB1, HOMER2, HOOK3, HPF1, HROB, HSD11B2, HSD17B6, HSPA12A, HSPB6, HSPG2, HTRA1, HUWE1, ICE1, IFT20, IFT81, IFTAP, IGSF3, IGSF9, IL11RA, IL17RD, IL21R, IL33, INPP5D, INPP5J, INTS1, ITGA1, ITGA7, ITGAL, JAK1, JAM3, JMY, KALRN, KANSL1L, KCND2, KCNH2, KCNIP3, KCNMA1, KCNMB2, KCNMB4, KCNQ4, KCTD15, KDM2A, KDM3B, KIAA1586, KIDINS220, KIF18B, KLF16, KLHDC8B, KLK13, KMT2C, KY, LAMTOR4, LAPTM5, LAT, LCP1, LDB3, LIMCH1, LIMS2, LIX1L, LONRF2, LRCH2, LRP5, LRRC75A, LSM4, LSM7, LSP1, LTAP1, LUM, LYNX1, LYRM4, MAB21L1, MAB21L2, MAMLD1, MAMSTR, MANBAL, MAP4K1, MAP7D3, MAPT, MARF1, MED28, MEIS2, METAP2, METTL8, MEX3B, MICAL1, MICOS10, MISO1, MITF, MIX23, MOB3B, MOGAT2, MORF4L2, MOXD1, MRPL17, MRPL44, MRPL49, MRPS10, MRPS33, MRTO4, MSRB3, MSTN, MTMR11, MTOR, MTUS2, MYNN, MYOM1, NAAA, NAP1L3, NAV2, NAXE, NCOA6, NDOR1, NDRG4, NDST1, NDUFA1, NDUFA9, NDUFB5, NDUFC2, NEK1, NID1, NIPAL4, NIPBL, NLGN4Y, NMD3, NNAT, NOVA1, NPM3, NT5C, NT5DC3, NT5M, NTN1, NUP54, NXN, OIP5, ORC5, OSBPL2, P2RY8, PAIP2, PAK4, PALD1, PALLD, PAQR8, PBX1, PCDH10, PCDHGB7, PCLAF, PCNP, PCNX3, PDCD2, PDCD5, PDGFRL, PDLIM7, PDZD4, PELI3, PGAP6, PGK1, PHB2, PHLDA3, PHOX2B, PHRF1, PIP4P2, PJA1, PKD2, PLD6, PLEKHA7, PLGRKT, POLR1A, POLR2A, POPDC1, PPIL1, PPM1F, PPP1CA, PPP1R12B, PRADC1, PRDM8, PRICKLE2, PRKD2, PRPH, PRR13, PSD, PSMA3, PSMG3, PTK2B, PTPRC, PYGO1, RAB12, RAB23, RAC2, RACK1, RAI1, RASGEF1C, RAVER1, RBFOX3, RBPMS, RBX1, REXO2, RFX1, RGS19, RGS5, RNF7, ROBO1, RPF1, RPL10, RPL10A, RPL17, RPL37A, RPLP1, RPP25L, RPS4Y1, RPS9, RRP12, RUNDC3A, RUNX3, SCN7A, SCOC, SELENOT, SEMA3A, SEMA4C, SEMA4D, SFXN1, SIT1, SKA3, SKP1, SLC12A4, SLC22A23, SLC22A5, SLC25A4, SLC35A3, SLIT2, SMIM11, SMIM7, SON, SOWAHB, SPINT1, SPINT2, SRP14, SRPX, STON1, STXBP2, SUGP2, SUMO1, SUSD4, SYNGR1, TACC1, TAF9, TALDO1, TBKBP1, TEFM, TGFB1I1, TIMP2, TIPRL, TMEM126B, TMEM170B, TMEM258, TMOD2, TMSB4Y, TMTC1, TNS1, TPM1, TRAPPC3, TSLIG2, TTYH1, TUBG2, UBN1, UQCR10, WAS, WWC2, WWTR1, ZEB1, ZNF532, ZNF561, ZNF853

Column: 44342_2025_46_MOESM2_ESM.xlsx-Supp_Table3A-Unnamed_7
Genes (561): ABCF3, ABI3BP, ABRAXAS1, ACSS2, ACTN1, ADAMTSL3, ADGRL2, AKAP6, ALMS1, ANO10, ANO6, APBB1IP, APOBR, ARHGAP10, ARHGAP23, ARHGAP39, ARHGEF10, ARHGEF26, ARL4D, ARMC1, ARMC10, ARPP19, ASL, ASPN, ATL2, ATN1, ATP1A2, ATP5MJ, ATP5PD, ATRAID, BBS4, BBS5, BCHE, BEND5, BLTP2, BNIP1, BPTF, BRD10, BRSK1, BTC, C14orf119, C22orf23, C22orf39, C3orf18, C6orf136, C8orf76, CAB39L, CACNA1C, CADM4, CALHM5, CAPN1, CAVIN1, CC2D2A, CCBE1, CCDC102A, CCDC50, CD99L2, CDC42, CDCP1, CDH19, CDIN1, CDK12, CDKL3, CENPM, CEP350, CFAP97, CHCHD5, CHD5, CHRM2, CHST3, CILP, CLDND1, CLMP, CLNS1A, CMC2, CNR2, CNTN1, CNTN2, CNTNAP1, COL16A1, COL21A1, COL28A1, COMMD4, COPS4, CORO7, COX6B1, COX7A2L, COX7C, COXFA4L3, CRACD, CSPG4, CSRP1, CYB5R4, DACT3, DAG1, DAPK2, DCLK1, DCTN6, DDR1, DENND2B, DGUOK, DLG5, DMAC1, DNAJC13, DNAJC18, DNAJC19, DNER, DOCK11, DOCK3, DOK4, DSTN, DSTYK, DTNA, DUSP22, EEF1A1, EEF1A2, EFS, EIF4E2, ELF2, ELF4, EMC1, EMC3, EMILIN1, ENKD1, ENOX1, EPHB1, EPM2A, ETNK2, EXTL3, FA2H, FAM110B, FAM193B, FAM20B, FASTKD2, FAU, FAXC, FAXDC2, FCRL4, FEN1, FGF12, FIBIN, FLNA, FLNB, FLNC, FNBP1, FNDC1, FOXP2, FRMD8, FSTL1, FZD4, GALNT17, GAS7, GATAD2A, GDF5, GGT6, GIGYF2, GINS4, GJB1, GJC1, GJC2, GLRX3, GLT8D2, GNB5, GNG2, GPC6, GPN1, GPN3, GPR156, GPR18, GPR26, GPRASP1, GPRASP2, GPRASP3, GPX1, GRAMD4, GRB10, GRIK5, GSTK1, GTF2B, GTF3A, GTPBP1, HASPIN, HAUS1, HDHD3, HECA, HECTD3, HGS, HIKESHI, HINT1, HINT2, HIPK2, HLF, HLX, HOMER2, HSPB2, HTT, IER3IP1, IGFBP5, IL17RA, ILDR2, INAVA, INPP5D, INTS1, IQGAP3, ISCA1, ITGA3, ITGB1BP1, ITGB1BP2, ITGB3, ITPKB, JAKMIP3, JAM2, JAZF1, KANK1, KAT6A, KAT6B, KATNAL1, KBTBD3, KCNAB1, KCNB1, KCTD6, KCTD7, KDM2A, KHNYN, KIF2C, KIF3B, KIF7, KLC1, KLF11, KLHDC8B, KLHL20, KLHL21, KLHL42, KPNA6, LAD1, LAMA5, LAMB1, LAMP1, LAMTOR4, LARP4B, LAT2, LDB3, LHFPL6, LIMS2, LMO3, LMTK2, LRCH1, LRP1, LRP5, LSM1, LSM3, LTB, LYPLAL1, LYRM1, LZTFL1, LZTS2, MAEL, MAGED4, MAGEE1, MAGOHB, MAL, MAP1S, MAP2, MAP4K1, MAP6, MAP7D3, MAPK13, MARVELD2, MCAM, MCC, MDN1, MED4, MEIS1, METTL5, MLST8, MPST, MRAS, MRPL15, MRPL18, MRPL40, MRPL42, MRPS22, MRPS35, MSANTD4, MSN, MTFR2, MTMR11, MTMR12, MTR, MTX3, MXRA7, MXRA8, MYO1G, MYO6, NAA38, NACAD, NACC2, NADK, NAP1L5, NAT14, NBEA, NCAM2, NCAPG, NDRG4, NDUFA8, NDUFAF2, NDUFAF5, NDUFB2, NDUFB3, NDUFC1, NEK9, NEXN, NFIA, NGEF, NIBAN3, NIPBL, NIPSNAP2, NKD1, NLRC3, NOS1, NPAS3, NPM1, NPM3, NPRL2, NPTX1, NR1I2, NR5A2, NRN1, NRXN2, NT5C3B, NTM, NUBP2, NUDCD2, NUDT10, NUDT11, NUDT16L1, NUDT22, NUF2, NUMBL, NUP214, NUTF2, OAZ1, OLFM3, OLFML3, ORC4, ORC6, OVCA2, P2RX4, PACSIN3, PBX3, PCDH10, PCDH9, PCDHGA11, PCDHGA6, PCID2, PCNT, PCP4, PDCD6IP, PDE6D, PDE8A, PDGFRL, PDPK1, PDZRN4, PEG10, PFN2, PGBD1, PHF8, PIGC, PIK3R4, PIM2, PITPNB, PITPNM1, PLA2G4A, PLA2G5, PLCB1, PLCD4, PLCL2, PLEKHG2, PLEKHJ1, PLPP2, PLXNB3, PNMA2, POC1B, POR, PPFIBP1, PPIA, PPP1R12A, PPP1R12C, PPP1R3F, PPP2R1B, PPP2R2B, PRAF2, PRELP, PRKD2, PRKRA, PRMT1, PRNP, PRSS3, PSMA4, PSMA6, PSMB3, PSMD14, PTGIS, PTMS, PTPN11, PTPN23, PTPRJ, PYM1, QKI, RAB33B, RAB36, RABEP2, RASSF8, RBM18, RBMS1, RCN2, REEP1, RETSAT, REV3L, RIC3, RIOK3, RNF123, RNF180, RNF38, RNF41, ROR2, RPL10A, RPL18A, RPL26L1, RPL30, RPL31, RPL36, RPL38, RPS14, RPS25, RSPO3, RTL5, RTN1, RWDD2B, S1PR4, SACS, SAMD4A, SAP130, SASH3, SATB1, SBF1, SCARA3, SCHIP1, SCRN1, SDF2, SDF4, SDHAF2, SDHAF3, SEC11A, SEC62, SELENOS, SEMA3E, SEPTIN5, SEPTIN7, SH2D6, SHISA4, SIRPG, SKIC2, SKIC8, SLC12A4, SLC12A7, SLC29A1, SLC2A4, SLC45A1, SLC5A7, SLC6A15, SLIT2, SLMAP, SMG7, SNRPB, SNRPB2, SNRPN, SNX20, SNX3, SNX30, SORCS1, SP140, SPI1, SPN, SRP19, ST8SIA1, STARD3NL, STC2, STK33, STUM, SUPT4H1, SUPT5H, SYN2, SYT1, SYT11, TAC1, TACR2, TAF1C, TAF9, TANC1, TBCA, TCEAL6, THAP12, TIMM8B, TIMM9, TIMMDC1, TM2D1, TMA7, TMC8, TMED2, TMEFF1, TMEM170A, TMEM184A, TMEM208, TMEM240, TMEM54, TMEM82, TMEM87B, TMEM9, TMEM9B, TOP2A, TOR2A, TPR, TRAF3IP2, TRAM1L1, TRPC1, TSEN15, TSG101, TSLIG3C, TSPYL4, TTC1, TTK, TUSC2, UBA3, UBAP2, UBE2C, UBE2T, UQCRFS1, USP15, USP9Y, UST, UXT, VARS1, VCF2, VDAC3, VEGFB, VEZF1, WASF3, WFDC1, YPEL5, ZBTB7A, ZCCHC9, ZDHHC15, ZFY, ZGPAT, ZMIZ1, ZNF512B, ZNF649, ZNF831, ZSCAN26, ZXDC

Column: 44342_2025_46_MOESM2_ESM.xlsx-Supp_Table3A-Unnamed_8
Genes (379): AIMP1, ALPK3, ANKS1B, ATP5MK, BLTP1, BOC, CA11, CAB39L, CAMK2A, CARMIL2, CAVIN1, CBY1, CCDC80, CCDC91, CCNC, CD109, CDHR5, CELF4, CEP112, CFAP36, CHD7, CHRM2, CKLF, CMYA5, CNGA3, CNTN2, COX16, CPXM2, CRISPLD1, CSPG4, CTF1, CTIF, CTXN1, DDR2, DGCR2, DISP1, DLG4, DNAJC19, DNM2, DOK3, DPYSL5, DYSF, EBF4, ECM2, EDC4, EDN3, EEF1A2, EFEMP2, EML1, EPHA6, EPN2, EPS8L3, EXO1, FAIM2, FAM120C, FAM229B, FAM78A, FBLN2, FBXO9, FCMR, FCRL3, FGF1, FKBP7, FLRT1, FOXF1, GAK, GKAP1, GLT8D2, GPA33, GPALPP1, GPR155, GPT, GRP, HABP4, HIPK2, ICA1L, IFT46, IGFBP7, IGSF11, INSR, ITGA5, ITGB1BP1, ITPR1, KATNAL1, KCTD8, KDM4B, KLHL22, KLHL5, KPNA5, LAMA5, LAMB2, LAMTOR5, LAPTM4A, LCA5, LDLRAD2, LDOC1, LIMCH1, LONRF2, LUZP1, LYPLA1, MACF1, MAGED2, MAMDC2, MAP3K20, MAP3K3, MAP6, MATCAP2, MCM4, MED1, MED12, MED21, MEF2A, MEIS2, MELK, MEMO1, METTL5, MFAP4, MGLL, MGRN1, MICAL2, MID2, MMP16, MORF4L1, MPZ, MRPL33, MRPL34, MRPL41, MRPL43, MRPL52, MRPS14, MRPS16, MST1R, MTCL2, MTMR9, MTURN, MVP, MXRA7, MYBL2, MYOCD, MYOM1, NACAD, NAT14, NAV2, NCOR2, NDE1, NDUFA12, NDUFAB1, NDUFB10, NDUFB4, NEFH, NEGR1, NEK7, NIPBL, NKAPD1, NKAPL, NLGN1, NLGN2, NMNAT2, NPTXR, NR2C2, NR2F2, NSD1, NSL1, NSMCE3, NTNG1, NUSAP1, NXPH3, OBSL1, OLFML2A, OTUB1, OVOL1, PAFAH2, PAM16, PAPSS2, PARD6G, PARK7, PCDHB12, PCDHGB3, PCDHGC3, PCGF6, PDCD11, PDE2A, PDLIM3, PDZD11, PDZD2, PDZRN3, PEX19, PFKL, PGR, PHF10, PHF5A, PI4KA, PIK3C2B, PIK3R4, PIP4K2B, PIPOX, PKD2, PLEKHA7, PLEKHM1, PLEKHO1, PLN, POGZ, POLR2I, PPP1R12A, PPP1R12B, PPP1R1A, PPP1R3C, PPP2R2C, PRDM6, PRIMA1, PRKAR1A, PRKCD, PRR5, PSMA5, PSMA7, PTCHD1, PTGS1, PTPMT1, PTPRCAP, PTPRH, PVRIG, PYGM, RAB32, RAB40C, RAB9B, RAI2, RANBP1, RANBP2, RBMS3, RBPMS2, RBSN, RCHY1, RCN2, RDX, REEP2, REV3L, RGS19, RGS4, RHOJ, RHOT1, RILPL1, RNF150, ROR2, RPL24, RPL38, RPL41, RPL6, RPS11, RPS12, RPS14, RPS15, RPS5, RPSA2, RTN1, RUBCN, SACK1H, SACS, SALL2, SART1, SAXO6, SCD5, SCNM1, SCRIB, SDK1, SEC61B, SELENOK, SEMA3A, SF3B6, SGCB, SGO1, SGTB, SHISA4, SHISAL1, SKIC8, SLC22A5, SLC25A12, SLC4A3, SLC8A1, SLC9B2, SMARCA2, SMARCE1, SNRNP40, SNX17, SOX11, SPACA6, SPARC, SPIRE1, SPTBN1, SRCAP, SREK1IP1, SSBP1, SSC5D, ST3GAL3, ST8SIA1, STK16, STMN4, STON1, SUB1, SULF1, SULT1A2, SUSD4, SUSD6, SV2B, SYNGR1, SYNGR3, TACC3, TAOK2, TATDN1, TBC1D10C, TBC1D19, TCEAL7, TCL1A, TEAD3, TENM2, TGFB2, TGFBR2, THBS2, THOC7, THYN1, TIMM50, TINF2, TMBIM4, TMCC2, TMEM109, TMEM125, TMEM14A, TMEM14B, TMEM164, TMEM200B, TMEM218, TMEM35A, TMEM59, TMEM63B, TMUB1, TMX3, TOP2B, TPM3, TPST1, TPX2, TRAF4, TRIM36, TRIM41, TRPM4, TSEN54, TSHZ2, TSNAX, TSPAN31, TSPYL5, TTC8, TTL, TUBA1A, TUBB2B, TUBGCP6, TXN2, UBE2QL1, UFC1, UROD, USP11, USP22, USP24, UST, VIL1, VIPR2, WASF1, WBP4, WWTR1, XPA, XPO5, YBX1, YWHAE, ZAP70, ZDHHC22, ZFP1, ZFP2, ZNF461, ZNF592, ZNF618, ZNF638, ZNHIT3
